Paper: PMC6107061
Gene lists read by software from the paper's tables and supplementary files (Rummagene). Names were converted to human gene symbols, whatever the organism studied; row order is not kept.

Column: msy119.nxml--Unnamed_0
Genes (6): TLR1 TLR10 TLR3 TLR4 TLR5 TLR7
